Paper: PMC5998759
Gene lists read by software from the paper's tables and supplementary files (Rummagene). Names were converted to human gene symbols, whatever the organism studied; row order is not kept.

Column: 12859_2018_Article_2199.nxml--Target_Gene_symbol
Caption: the average prediction scores of the independent test set from the models trained with **2**  Ten highest predicted drug-target pairsSRPK3SLC6A2TNK2MAPK7CA5AMAP3K12LIMK2MYLK2CDK16
Genes (9): MAPK7, LIMK2, CDK16, MYLK2, TNK2, SRPK3, CA5A, MAP3K12, SLC6A2
